Paper: PMC7782752
Gene lists read by software from the paper's tables and supplementary files (Rummagene). Names were converted to human gene symbols, whatever the organism studied; row order is not kept.

Column: 42003_2020_Article_1539.nxml--Unnamed_0
Caption: proteases other than SPRTN have emerged as potential DPC repair enzymes. These are ACRC/GCNA, FAM**1**  Essentiality of genes encoding for DPC proteasesSPRTNFAM111AFAM111BACRC/GCNADDI1DDI2
Genes (5): DDI2, FAM111B, DDI1, FAM111A, SPRTN
